Paper: PMC8705160
Source: Rummagene, which extracts columns of genes from supplementary tables. Genes are given as human symbols even where the study used another organism, and not in the table's order.

Column: 40164_2021_253_MOESM3_ESM.xlsx-Foglio1-Unnamed_7
Caption: in next-generation sequencing [7] to detect the high molecular risk (HMR) mutations (Additional file **3**)  Additional file 3: Table S2. NGS results. VCF file reporting the annotation of variants identified by NGS analysis
Genes (14): IDH2 RUNX1 ASXL1 DNMT3A TP53 JAK2 NRAS TET2 FLT3 SF3B1 EZH2 GATA2 ZRSR2 SRSF2
